Paper: PMC8247248
Gene lists read by software from the paper's tables and supplementary files (Rummagene). Names were converted to human gene symbols, whatever the organism studied; row order is not kept.

Column: 12935_2021_2039_MOESM14_ESM.xlsx-Sheet1-table_S4_BCL2L13_co-expressed_genes_in_ccRCC_pRCC
Caption: BCL2L13 co-expressed genes were found in ccRCC and pRCC respectively (Fig. 5A, Additional file **14**)  Additional file 14: BCL2L13 co-expressed genes in ccRCC, pRCC
Genes (1167): ABCB7, ABCG1, ABCG5, ABRA, ACADM, ACADSB, ACAT2, ACIN1, ACO1, ACO2, ACOT2, ACOT9, ACOXL, ACSL1, ACTL10, ACTR10, ACTR5, ADAMTS13, ADAMTS7, ADH5, ADIPOR1, ADM5, ADSL, AFG1L, AFG3L2, AGAP3, AGAP4, AGAP5, AGAP6, AGBL2, AGER, AGMAT, AGPAT4, AGXT2, AHCYL1, AIFM1, AKAP8, AKAP8L, ALAD, ALDH1A1, ALDH1B1, ALDH1L1, ALDH4A1, ALDH5A1, ALDH6A1, ALDH7A1, ALDH9A1, ALG2, ALKBH6, ALS2CL, AMFR, AMIGO3, AMY1A, AMY2B, ANKDD1A, ANKMY1, ANKRD10, ANKRD13B, ANKRD13D, ANKRD23, ANKRD36, ANKRD49, ANKS3, ANKZF1, ANXA2R, ANXA8, AP1G2, AP4M1, AP5M1, APIP, ARF5, ARFGAP1, ARFGAP3, ARFRP1, ARG2, ARGLU1, ARHGAP33, ARHGAP39, ARHGEF19, ARHGEF2, ARHGEF25, ARHGEF39, ARIH2, ARMC1, ARRDC1, ARRDC2, ASAH1, ASB14, ASH2L, ASIC4, ASXL1, ATAD3B, ATG16L2, ATG4B, ATP1B1, ATP5F1A, ATP5F1B, ATP5MC3, ATP5PB, ATP6V1A, ATP6V1C1, ATP6V1D, ATP6V1E1, ATP6V1H, ATPAF1, ATXN10, ATXN7L2, ATXN7L3, AUH, B2M, BAIAP3, BCAS2, BCKDHA, BCL2L12, BCL7C, BEST4, BHMT2, BICRA, BLOC1S6, BMP6, BOC, BORA, BPNT1, BPNT2, BRAT1, BRICD5, BRSK1, BTD, C1QTNF6, CA2, CA3, CABLES2, CACNB1, CACNB3, CACTIN, CALM3, CANX, CAPN10, CAPN12, CAPS, CARNMT1, CASP2, CAT, CATSPER1, CATSPERQ, CAVIN1, CBLN2, CBR1, CCDC102A, CCDC137, CCDC14, CCDC142, CCDC154, CCDC17, CCDC191, CCDC24, CCDC47, CCDC57, CCDC74A, CCDC74B, CCL27, CCNC, CCNG1, CCNL2, CD164, CD274, CDC37L1, CDC40, CDCA4, CDK11A, CDK11B, CDK2AP2, CDK3, CDK5RAP3, CDRT4, CEACAM1, CELSR3, CENATAC, CENPH, CENPT, CEP131, CEP164, CEP95, CERS5, CFAP119, CFAP44, CFAP69, CFAP70, CFAP73, CFAP91, CHKA, CHMP5, CHP1, CHPT1, CHRNA10, CHST14, CHTF18, CIAO2A, CIMIP2A, CISD2, CLASRP, CLBA1, CLCN4, CLDN10, CLDN15, CLDN9, CLHC1, CLIC3, CLINT1, CLK1, CLK2, CLPX, CLTC, CMBL, CNIH1, CNIH2, CNN3, CNOT3, CNPY4, CNTD1, CNTROB, COA7, COLQ, COPA, COPB1, COPS4, COPS7B, CORT, COX18, COX19, COX6B2, COX7A2L, CPAP, CPEB4, CPNE1, CPPED1, CPQ, CPT1A, CPT2, CRACR2B, CREBZF, CREG1, CRIP2, CROCC, CRYGS, CRYL1, CSAD, CST6, CSTF2, CTAGE4, CTC1, CTH, CTRL, CTSB, CTSD, CUZD1, CXXC1, CYB5R4, CYP2D7, CYP7B1, CYTH2, DAB2, DACT2, DAGLB, DBF4B, DBNDD2, DCAF15, DCLRE1C, DCPH1, DCST2, DCTN6, DCUN1D2, DDB1, DDX19A, DDX27, DDX39B, DDX56, DEGS2, DENND3, DESI1, DGKA, DHDDS, DHX34, DLAT, DLEC1, DLGAP4, DMGDH, DMPK, DMRTA1, DMTF1, DNAH17, DNAJC2, DOC2A, DPH7, DRD4, DTWD2, DTX2, DTX3, DUSP28, DYNLL2, DYSF, E4F1, EAF1, ECHDC1, ECI2, EEF2, EEIG1, EFEMP2, EFHC1, EFL1, EGFL8, EHD2, EIF2S1, EIF3L, EIF4EBP2, ELMOD3, ELP3, EMC2, EML3, ENAM, ENGASE, ENKD1, ENPEP, ENPP5, EPHA1, EPHB1, EPHB6, EPHX2, EPM2A, EPN2, EPOR, EPS8L1, ERAS, ERBB2, ERCC3, ERLIN2, ESD, ETF1, ETFA, ETFDH, EVPL, EXOSC8, EZH2, FAM110A, FAM111A, FAM114A2, FAM120A, FAM133B, FAM156A, FAM186A, FAM193B, FAM76B, FAM89B, FANCL, FASTK, FBF1, FBRS, FBXL12, FBXL5, FBXO10, FBXO24, FBXO25, FBXO46, FBXO7, FBXO8, FBXW11, FCHSD1, FDX1, FGF17, FITM1, FITM2, FKBP1B, FNBP4, FNDC11, FNIP2, FOXH1, FOXL1, FUCA2, FXN, GABBR1, GADD45A, GALK2, GBA1, GBE1, GCLM, GCNA, GDI2, GET3, GFM1, GHITM, GIGYF1, GINM1, GJB3, GK3, GLB1, GMEB2, GNG3, GNPDA1, GNRH1, GOLGA6L10, GOLGA6L9, GOLGA7, GOLGA8A, GOLGA8B, GOT1, GPC2, GPCPD1, GPN3, GPNMB, GPR137B, GPRIN2, GPX3, GRAMD2A, GRB7, GRHPR, GRID2IP, GRPEL1, GRSF1, GSDMB, GSR, GSTA2, GTF2IRD1, GTPBP3, GTPBP8, GUF1, H1-10, H2AB1, H3-3B, HACD3, HADH, HADHB, HBS1L, HCCS, HDAC7, HDC, HES1, HES7, HEXD, HEXIM1, HGS, HID1, HINT3, HIRA, HLA-E, HMG20B, HMGA2, HNRNPH1, HNRNPH2, HOXA2, HOXA3, HOXC4, HOXC5, HOXC6, HOXC8, HOXC9, HPX, HSD17B4, HSDL2, HSFX2, HSPA8, HSPA9, HSPB9, IARS1, IARS2, IBA57, ID1, IDH2, IDUA, IER5L, IFNE, IGF2BP2, IGF2R, IGSF9B, IL4R, ILRUN, IMMT, INAFM1, INCA1, INHA, INSL5, INTS3, IP6K2, IQGAP2, IRF3, ISCA1, ISOC1, ISYNA1, ITFG1, ITGA2B, JAK3, JKAMP, JMJD7-PLA2G4B, KAT2A, KBTBD2, KCNAB3, KCND1, KCNH8, KCNIP2, KCNJ12, KCNJ14, KCNK7, KCNMB3, KCTD11, KIAA0753, KIAA1191, KIFAP3, KIFC2, KLHL12, KLHL17, KLHL41, KLK14, KMT5A, KMT5C, KRI1, KRT15, KRT18, KRT19, KRT8, L3MBTL1, LAMP2, LAMTOR3, LAP3, LAT, LCAT, LDHB, LENG8, LFNG, LHB, LIG1, LIMS2, LIN52, LMBR1L, LMNTD2, LOC728392, LONP2, LOXL1, LPIN3, LRCH4, LRGUK, LRRC14, LRRC37A, LRRC56, LSMEM1, LTB4R, LUC7L, LUC7L3, LY6G5B, LYPLA1, LYSET, MAD1L1, MAF, MAFK, MAGED4, MAIP1, MAMDC4, MAP3K12, MAPK1, MAPK15, MAPK8IP1, MAPK8IP3, MAPKAP1, MARS2, MAST1, MATCAP1, MATN4, MBOAT7, MBP, MC1R, MCCC2, MCM7, MDH1, MDM4, ME1, MEF2B, MEGF9, MFN2, MFSD1, MICALL2, MIEF1, MIER2, MINDY1, MIS12, MLLT6, MLYCD, MMADHC, MMGT1, MMP19, MMUT, MOB1A, MOGS, MOK, MOSPD3, MPP3, MR1, MRGBP, MRNIP, MRO, MROH6, MRPL15, MRPL3, MRPL42, MRPL44, MRPL49, MRPL50, MRPS27, MRPS30, MRPS35, MSANTD2, MSH5, MSL1, MST1R, MTA1, MTCH2, MTCP1, MTERF2, MTF2, MTHFD1, MTMR7, MTO1, MUCL3, MUTYH, MYH3, MYH7B, MYH9, MYO15A, MZF1, NAALAD2, NAPB, NARF, NARS1, NASP, NAT14, NCOA4, NCOA5, NDUFS1, NDUFS2, NEIL1, NEK3, NELFA, NFATC4, NFKBIZ, NIPSNAP1, NIPSNAP3A, NKTR, NLGN2, NLN, NME9, NNT, NOAZFP, NOD1, NPFF, NPHP1, NPHP3, NPIPA1, NPIPB3, NR2C1, NR2C2AP, NR2E3, NRBF2, NRF1, NRN1L, NSUN6, NT5DC1, NTN5, NUMBL, NYAP1, OAT, OBSL1, OCIAD1, ODAD1, ODF2L, OFD1, OGA, OGFR, OPA3, OSBP, OSBPL11, OSBPL7, OSTM1, OXCT1, PABIR1, PABPC1L, PABPN1, PACSIN2, PAGR1, PAH, PAN2, PAN3, PANK1, PANK3, PASK, PAX2, PAX8, PBLD, PBX4, PCBP1, PCBP4, PCCA, PCCB, PCED1A, PCGF3, PCMT1, PCMTD2, PCOLCE, PCP2, PCSK1N, PCSK4, PDAP1, PDE4C, PDHX, PDP2, PDSS2, PELP1, PEPD, PERM1, PEX19, PEX2, PEX26, PEX3, PEX7, PFKFB2, PFKM, PGAM4, PGGHG, PGGT1B, PHKA1, PHKB, PHKG1, PHLDB3, PHTF2, PHYH, PI4KA, PIDD1, PIGL, PILRB, PJVK, PLA1A, PLA2G4C, PLA2G6, PLAA, PLAG1, PLCB3, PLCD3, PLCG2, PLD2, PLEKHB2, PLEKHH2, PLEKHN1, PLGLB2, PLGRKT, PLPBP, PLPP3, PLRG1, PLSCR3, PLXNA3, POGZ, POLE, POLG2, POLM, POLR2H, POLR2J3, POU5F1, POU5F1B, PPA2, PPARA, PPIF, PPP1R13L, PPP1R35, PPP2CB, PPP2R3B, PPP6C, PPP6R3, PRDM15, PRDX3, PREP, PRG4, PRH2, PRICKLE4, PRKD2, PRKN, PRKRIP1, PRLR, PROCA1, PRORP, PROSER2, PRPF3, PRPF38B, PRPF39, PRPF40B, PRPS1, PRR14, PRR29, PRR3, PRRT1, PRRT2, PRSS27, PRSS50, PRSS53, PRUNE2, PSMC3IP, PSMD10, PSORS1C2, PTBP2, PTCD2, PTDSS1, PTGR1, PTMA, PURB, PURG, PWWP3A, PYGO2, QDPR, QTRT1, RAB18, RAB29, RAB2A, RAB34, RAB40A, RAB5C, RABGEF1, RAC1, RAD23B, RAD52, RAD9A, RAP1GDS1, RAPGEFL1, RARA, RARG, RARS2, RASSF7, RBBP5, RBM18, RBM33, RBM39, RBM47, RBM5, RBM6, RCE1, RCN3, REC8, RECQL5, REEP3, REM2, RFC2, RFX2, RGL2, RGL3, RHEX, RIC3, RIN1, RMDN1, RMDN3, RNASEH1, RNF115, RNF14, RNF152, RNF185, RNF207, ROM1, RP9, RPE, RRAGA, RRAGC, RRAGD, RS1, RSRP1, RTCB, RTEL1, SACK1H, SAMD10, SAMD11, SAMD5, SAMM50, SANBR, SAP30BP, SAPCD1, SAR1B, SARAF, SCFD2, SCN8A, SCNN1D, SCP2, SCT, SCX, SDCBP, SDHA, SDHAF4, SDHB, SDHC, SDHD, SEC22B, SEC23B, SEC31A, SEMA3F, SERINC1, SERINC4, SFSWAP, SFTA2, SFXN1, SFXN2, SGSM2, SH2B1, SH2D3A, SH3BP5, SHFL, SKIC8, SLC12A9, SLC13A4, SLC16A10, SLC16A4, SLC17A5, SLC22A6, SLC25A14, SLC25A27, SLC25A29, SLC25A3, SLC25A37, SLC25A46, SLC25A5, SLC25A51, SLC26A6, SLC29A2, SLC30A9, SLC31A1, SLC33A1, SLC35A3, SLC35H1, SLC47A1, SLC4A4, SLC9A5, SLFNL1, SMAD6, SMARCC2, SMPD3, SMPD4, SMPDL3A, SNAP29, SNAPC3, SNAPC4, SNRNP70, SNX2, SNX27, SNX3, SOAT1, SORD, SOX15, SPACA6, SPAG8, SPART, SPATA6L, SPDYA, SPDYE1, SPDYE5, SPDYE8, SPIRE2, SPPL2A, SPPL2B, SPSB3, SQSTM1, SREBF2, SRP54, SRRD, SRRM5, SRRT, SRSF6, SSBP4, SSH3, SSR3, ST13, STAM, STK36, STK38, STMN3, STRC, STRIP2, STX12, STX16, STX1A, STX7, SUCLA2, SUCLG2, SULT1A3, SUN1, SURF4, SYN1, SYNE4, TAB2, TAF13, TAF1C, TAF6, TARS1, TAS2R20, TBC1D19, TBC1D3, TBC1D3B, TBC1D3H, TBX19, TBX6, TCAP, TCEA2, TCF3, TCN2, TCP1, TDP2, TEDC1, TEKT2, TEKT3, TENT4A, TEPSIN, TFAM, TFB2M, TFDP2, TGM1, THADA, THBS3, THOC1, THSD1, TIA1, TIGD1, TIMM17A, TLE2, TM4SF1, TM7SF3, TM9SF2, TMBIM6, TMED5, TMEM135, TMEM144, TMEM145, TMEM14B, TMEM151A, TMEM178A, TMEM184A, TMEM192, TMEM33, TMEM38B, TMEM44, TMEM86B, TMEM91, TMLHE, TMUB1, TMX2, TNFRSF25, TNFRSF6B, TNFSF12, TNNI3, TOMM20, TOR1A, TP53I13, TPD52L1, TPP1, TRA2A, TRAF1, TRAIP, TRIM46, TRIP10, TRMT10B, TRMT13, TRPC1, TRPV1, TRUB1, TSEN54, TSNAX, TSNAXIP1, TSPOAP1, TSPYL1, TSPYL2, TSSK3, TTC21A, TTC39B, TTLL3, TTLL9, TUBD1, UBAP1, UBAP1L, UBE2D3, UBE2W, UBN2, UBQLN1, UBTF, UBXN11, UBXN8, UCHL5, UCKL1, UCP3, UGT1A6, UNK, UPF3B, UPK3BL1, UPRT, UQCRC2, UQCRFS1, USP21, USPL1, VAMP1, VAMP7, VCP, VCPKMT, VDAC1, VDAC3, VPS26C, VPS37A, VTI1A, VWA5B2, VWA8, WASHC5, WDR12, WDR27, WDR90, WDR91, WFDC1, WLS, WNT5A, WRAP53, WWP1, XPNPEP3, XPO1, XRCC3, YARS1, YIPF5, YIPF6, YJEFN3, YJU2B, YPEL3, YTHDF1, ZFAND3, ZFAT, ZGLP1, ZGRF1, ZKSCAN7, ZMAT1, ZMPSTE24, ZNF106, ZNF133, ZNF141, ZNF160, ZNF182, ZNF202, ZNF212, ZNF23, ZNF26, ZNF276, ZNF282, ZNF296, ZNF3, ZNF300, ZNF334, ZNF337, ZNF34, ZNF341, ZNF444, ZNF446, ZNF497, ZNF502, ZNF579, ZNF600, ZNF652, ZNF69, ZNF692, ZNF700, ZNF789, ZNF83, ZNF84, ZNF862, ZRSR2, ZSCAN25, ZSCAN9

Column: 12935_2021_2039_MOESM14_ESM.xlsx-Sheet1-Unnamed_1
Caption: BCL2L13 co-expressed genes were found in ccRCC and pRCC respectively (Fig. 5A, Additional file **14**)  Additional file 14: BCL2L13 co-expressed genes in ccRCC, pRCC
Genes (558): ABCC4, ACADM, ACAT1, ACBD5, ACIN1, ACO1, ACO2, ACOT9, ACSL1, ACSM3, ADAM19, ADAMTS10, ADAMTS6, ADAMTS7, ADARB1, ADCY4, ADGRA2, ADM5, AFAP1L2, AFG3L2, AIFM1, ANKDD1A, ANKRD13B, ANKRD13D, ANKRD34A, ANO1, ANXA2R, AP3S2, AP4B1, ARAP3, ARHGAP17, ARHGAP23, ARHGDIB, ARHGEF1, ARHGEF15, ARHGEF2, ARID5A, ARL1, ASAH1, ASB8, ATP5F1A, ATP5F1B, ATP5MC3, ATP5PB, ATP6V1A, ATP6V1E1, ATP8B2, BAHCC1, BAZ1A, BGN, BICRA, BMP1, BMP8A, BMPER, BNIP2, BRSK1, C1QTNF1, C1QTNF6, CACNA1A, CACNA1C, CACNB1, CALHM2, CARD8, CAT, CBX2, CC2D2B, CCDC102B, CCR10, CD248, CDC42EP5, CDCA4, CDS1, CEACAM19, CEP164, CFAP126, CFAP74, CHCHD3, CHP1, CHPT1, CHTF8, CILP, CIMAP1D, CISD2, CLCN3, CLEC11A, CLK2, CNPY4, CNRIP1, CNTNAP1, COBL, COL5A3, COL6A2, COLQ, COX15, COX7A2L, CPNE5, CPPED1, CPT1C, CPT2, CREBL2, CROCC, CRYGS, CRYL1, CS, CSNK1E, CSPG4, DACT3, DAPK2, DARS2, DCAF15, DCAF6, DCBLD1, DDHD1, DENND3, DFFB, DGKA, DGKD, DLAT, DLD, DLG4, DLX1, DLX5, DLX6, DMPK, DNAH17, DNAJA3, DNAJB9, DOCK6, DUSP3, DUSP7, DYNLL2, EARS2, EBF1, ECI2, ECM1, EDNRA, EGFL7, EGFL8, ELMOD2, EML3, EOGT, ETFA, ETFDH, EVL, EXOC3L1, FAHD1, FAM110A, FAM156A, FAM219A, FASTKD5, FBLIM1, FBXL7, FBXO46, FBXO7, FBXW7, FES, FH, FHL3, FHOD1, FITM2, FMNL3, FNBP4, FOXD2, FOXS1, FRMD4A, GAB3, GABBR1, GABRD, GABRE, GALK2, GATB, GDPD5, GHITM, GJC1, GK3, GLI2, GMFG, GNAI2, GNB3, GOLM2, GOLPH3L, GOT1, GPCPD1, GPR137B, GPR162, GPR4, GPR83, GRAMD1A, GRAP, GRK2, GRK5, GRM2, GRM6, GRSF1, GSR, GUF1, GYPE, HADH, HADHA, HADHB, HAPLN3, HDAC1, HDAC7, HECTD2, HEYL, HGD, HIBADH, HIC1, HLX, HOXD11, HOXD3, HSD17B4, HSDL2, HSPA4L, HSPA9, HSPD1, ID3, IFFO1, IFITM1, IFITM2, IFITM3, IL15RA, IL4R, IMMT, INAFM1, INKA1, INPP5B, ISOC1, ISYNA1, ITGA5, IVD, JAM3, JARID2, KAT2A, KCNAB3, KCND1, KCNMB1, KCTD15, KIAA1191, KIF19, KIF21A, KIF7, KLC1, KLHL12, LACTB2, LAMP2, LCAT, LDLRAD2, LGR4, LHFPL6, LHX6, LINGO1, LIX1L, LMBR1L, LMTK1, LOC728392, LRBA, LRPPRC, LRRC32, LRRC71, LY6G5C, LYL1, LZTS1, MAIP1, MAP3K12, MAP3K6, MAP7D1, MAPDA, MAPK1, MAPK11, MARCKSL1, MCAM, MCCC2, MDFI, MDH1, MEIS3, METTL2A, METTL9, MEX3B, MFRP, MICALL2, MIEF1, MIER2, MINDY1, MIPEP, MMUT, MOB3B, MPC2, MPP3, MPRIP, MPZ, MRC2, MRPL30, MRPL35, MRPL44, MRPL45, MRPL49, MRPS35, MRTFA, MSANTD2, MSI2, MSL1, MSL3, MSTN, MTA1, MTA2, MTCH2, MTF2, MYL4, MYO5B, MYOZ3, NASP, NAV1, NDUFA9, NDUFS1, NDUFS2, NFATC4, NGF, NIPSNAP1, NLGN2, NLGN3, NLRP1, NNT, NOD1, NOL4L, NOTCH1, NOTCH3, NOTCH4, NOVA2, NPDC1, NPFF, NRARP, NRF1, NRGN, NT5DC2, NUMBL, NUP85, ODF2L, OGDH, OR51E1, OSBP, OSBPL5, P2RX1, P3H1, PACSIN2, PAFAH2, PANK1, PAQR5, PCOLCE, PDE4C, PDGFRB, PDLIM7, PDXDC1, PDZD4, PEPD, PEX19, PEX26, PGBD2, PGF, PHF19, PHKG1, PHLDB1, PHYH, PIAS3, PIF1, PKN3, PLA2G12A, PLCB3, PLCG1, PLCXD1, PLEKHB2, PLEKHG2, PLEKHG5, PLEKHH3, PLEKHO1, PLPPR2, PLSCR3, PLXDC1, PLXND1, PNPLA4, PODNL1, POU6F1, PPARA, PPP1R18, PRAF2, PRCD, PRDM15, PRDX3, PRELID3A, PRG2, PRKAB1, PRKAG1, PRKD2, PRR16, PRRT1, PRSS53, PTCH2, PTGDR, PTGIR, PTP4A3, PZP, QDPR, RADIL, RALGDS, RAPGEFL1, RARG, RASAL3, RASGRP2, RASL10A, RASL12, RASSF1, RBM17, RBM44, RBM47, RBM5, RBM6, RBMS1, RCC2, RCN3, REC8, RETREG1, RETSAT, RFX8, RGL2, RGS3, RHOJ, RHPN2, RIN1, RMDN3, RNF112, RNF122, RNF14, RNF166, RNF185, ROBO3, RPIA, RRAGD, RTCB, RUMY2, S1PR5, SAMM50, SCARF1, SDHC, SDHD, SELENOI, SEMA4C, SENP8, SEPTIN4, SERPINH1, SETD5, SGIP1, SH2D3C, SIAE, SIPA1, SIRAL2, SKIC8, SLC17A5, SLC25A4, SLC30A9, SLC35F5, SLC3A1, SLC43A3, SLC4A4, SLC6A1, SLC9A5, SMTN, SNAI1, SNAI2, SNX5, SORBS3, SORD, SOWAHB, SOX18, SPACA6, SPINDOC, SRRT, SRSF4, SSBP4, SSC5D, ST13, STAB1, STARD7, STRIP1, SUCLG1, SYDE1, SYNE3, SYNGAP1, SYS1, TAMALIN, TAX1BP1, TBC1D19, TBX2, TCF3, TCF7L1, TDRD10, TET1, TFAP2E, TFB2M, TGFB1I1, TGFB3, TGM1, THSD1, THY1, TIMM10B, TLE2, TLR9, TM7SF3, TMBIM1, TMBIM6, TMEM106C, TMEM144, TMEM171, TMEM192, TMEM255B, TMEM39B, TMX2, TNFRSF25, TNFRSF4, TNK2, TNRC6C, TOM1L1, TPM2, TPM4, TPPP3, TRAF5, TRERF1, TRIM3, TRIM46, TRIM62, TTC13, TWIST1, UACA, UBE2O, UQCRC2, UQCRFS1, USHBP1, VAPB, VASH1, VASP, VCPKMT, VDAC1, VIP, VRK3, VSIG2, WDFY2, XAF1, XRCC3, ZBTB17, ZBTB46, ZCCHC18, ZFPM2, ZNF133, ZNF202, ZNF251, ZNF333, ZNF34, ZNF532, ZNF732

Column: 12935_2021_2039_MOESM14_ESM.xlsx-Sheet1-Unnamed_2
Caption: BCL2L13 co-expressed genes were found in ccRCC and pRCC respectively (Fig. 5A, Additional file **14**)  Additional file 14: BCL2L13 co-expressed genes in ccRCC, pRCC
Genes (94): ACADM, ACO1, ACO2, ACSL1, ADM5, ANKRD13D, ASAH1, ATP6V1A, ATP6V1E1, BRSK1, CACNB1, CAT, CEP164, CPPED1, CRYGS, DGKA, DMPK, EGFL8, FAM110A, FAM156A, FBXO7, FNBP4, GABBR1, GALK2, GHITM, GK3, GSR, HADH, HADHB, HDAC7, HSD17B4, HSDL2, HSPA9, ISYNA1, KAT2A, KCNAB3, KIAA1191, LAMP2, LCAT, LMBR1L, LOC728392, MAPK1, MCCC2, MDH1, MICALL2, MIEF1, MMUT, MRPL44, MSANTD2, MTCH2, NASP, NDUFS1, NLGN2, NOD1, NPFF, NRF1, NUMBL, OSBP, PACSIN2, PEPD, PEX19, PEX26, PPARA, PRDX3, PRRT1, PRSS53, RBM5, RBM6, RGL2, RIN1, RMDN3, RNF14, RNF185, RRAGD, RTCB, SAMM50, SDHC, SDHD, SLC17A5, SLC30A9, SLC4A4, SLC9A5, SPACA6, SRRT, ST13, TFB2M, TGM1, TLE2, TMEM144, TMEM192, TNFRSF25, UQCRFS1, VDAC1, ZNF133

Column: 12935_2021_2039_MOESM12_ESM.xlsx-Sheet1-table_S2_Top_25_genes_associated_with_inherited_kidney_cancer_predisposing_syndrome
Caption: TSC1/2, CDKN1C, VHL and DIS3L2, that associated with inherited kidney cancer-predisposing syndrome (Additional file **12**)  Additional file 12: Top 25 genes associated with inherited kidney cancer predisposing syndrome
Genes (23): BRCA2, CASR, CDC73, CDKN1C, DICER1, DIS3L2, FH, FKBP1A, FLCN, FLT4, IGF2, KCNQ1, KDR, MEN1, MET, NSD1, PAX6, PKD1, TP53, TSC1, TSC2, VHL, WT1
